Gene lists read by software from the paper's tables and supplementary files (Rummagene). Names were converted to human gene symbols, whatever the organism studied; row order is not kept.

Genes (6): CD9 CHST15 SLC26A2 CD63 CD81 GAPDH
Column: ijms-24-14253.nxml--Target
Caption: using TaqMan™ assays. A detailed list of all applied TaqMan probes is given in **Table 3**  List of applied TaqMan™ probes (Thermo Fisher) in the gene expression experimentsB3GNT2B4GALT1CHST15CHSY1EXT1HAS1HEX AHEX BRPL19SLC26A2XYLT2

Paper: PMC10532171
